Source: Rummagene, which extracts columns of genes from supplementary tables. Genes are given as human symbols even where the study used another organism, and not in the table's order.

Genes (13): TBXAS1 ALOX5 GSTP1 SULT1A1 PTGES CYP3A4 UGT1A1 PLA2G4A ALOX5AP PTGER3 PTGER2 PLCB1 EPHX1
Column: v1.xml-Table_3-Gene

Paper: PMC3951299
